Paper: PMC11036805
Source: Rummagene, which extracts columns of genes from supplementary tables. Genes are given as human symbols even where the study used another organism, and not in the table's order.

Column: msphere.00685-23.nxml-TABLE_1-Gene_name
Genes (6): DSG1, GAPDH, HSPA8, HSPD1, ITGA5, ITGB1
